Paper: PMC6043425
Gene lists read by software from the paper's tables and supplementary files (Rummagene). Names were converted to human gene symbols, whatever the organism studied; row order is not kept.

Column: ajas-31-8-1127.nxml--Functional_consequence
Caption: with stearic (18:0), oleic (18:1) and SFA. Details of significant SNPs are given in **Table 2**  Genome-wide significant SNP markers for oleic, stearic and SFAGBF1SCDCUEDC2,NFKB2HPS6C14H10orf76LOC100037948ELOVL3FBXW4BTRCLOC102167427, TMEM180ACTR1AFBXW4, LOC102162056SUFUTRIM8ABCC2LOC102161206PAX2HPSE2LOC102162220DNMBPHOGA1
Genes (14): ACTR1A, SUFU, PAX2, ABCC2, BTRC, GBF1, DNMBP, HPSE2, HPS6, TRIM8, FBXW4, SCD, ELOVL3, HOGA1
